Gene lists read by software from the paper's tables and supplementary files (Rummagene). Names were converted to human gene symbols, whatever the organism studied; row order is not kept.

Genes (6): APC, ARID1A, NRAS, PIK3CA, TGFBR2, TOP1
Column: v1.xml-Table_1-Gene

Paper: PMC6042871
